Paper: PMC5623643
Gene lists read by software from the paper's tables and supplementary files (Rummagene). Names were converted to human gene symbols, whatever the organism studied; row order is not kept.

Column: mmc8.docx-1-Target_gene
Caption: Supplementary material
Genes (9): TUBB, IFNG, CCL3, CXCL8, STAT1, TNF, IL2, GAPDH, RPLP0
